Source: Rummagene, which extracts columns of genes from supplementary tables. Genes are given as human symbols even where the study used another organism, and not in the table's order.

Genes (70): ABCC10, ADGRL1, AR, CD96, CDC14B, COMMD4, CRIM1, CRISP3, DAGLB, DNAH5, EML5, GPR179, GSDMD, HCRTR2, HLA-B, HTR1F, IGDCC4, IQGAP1, ISOC2, ITGB2, ITPR1, KIAA2012, LONRF1, MARCO, MGAT1, MMP1, MTURN, MYCBP2, NCOA4, NF1, NFATC3, NME4, NOP9, NYAP2, OR5L1, PCDHB6, PCMT1, PCYT1B, PGAM2, PLCG2, PLXNA2, PNISR, POLE, PPAN-P2RY11, PRKG1, RAD54B, RANBP17, RANBP6, RBM42, RET, RGSL1, RNF145, SAMD9L, SCUBE3, SEC31A, SMARCC2, SUPT20HL1, SYNE1, TENM3, TESK1, TFE3, TGM6, TLE2, TMED6, TNPO2, TPSB2, TRAK1, TRMT61A, TTLL4, VHL
Column: 6582014.f1.xlsx-Suppl_Table_1-Unnamed_1
Caption: Supplementary Table 1: list of somatic mutations identified in our cohort. Annotations concerning ExAC frequencies, COSMIC, and effect prediction are shown for each variant. In yellow are highlighted mutations affecting PCC susceptibility genes. Supplementary Table 2: list of rare germline variants identified. Annotations concerning Exac frequency, COSMIC, ClinVar, and biological effect predictions (SIFT, Polyphen2, and LRT) are shown for each variant  Click here for additional data file

Genes (6): ATRX, BRCA2, KMT2D, MAX, MDH2, SAMD9L
Column: 6582014.f1.xlsx-Suppl_Table_2-Unnamed_2

Genes (5): MAX, NF1, RET, SAMD9L, VHL
Column: IJG2018-6582014.nxml--Gene
Caption: rare (ExAc < 0.01) germline variants were identified in five sporadic PCC samples (Suppl. **Table 2**)  Somatic and germline alterations identified in our cohort that could support PCC pathogenesis. Annotations concerning Exac frequency, COSMIC, ClinVar, and biological effect predictions are shown for each variantSAMD9LMAXVHLNF1RET

Paper: PMC6120303
